Paper: PMC10722895
Gene lists read by software from the paper's tables and supplementary files (Rummagene). Names were converted to human gene symbols, whatever the organism studied; row order is not kept.

Column: neu.2022.0500.nxml--NLI_acute; neu.2022.0500.nxml--NLI
Caption: that were significantly different in samples from motor complete or incomplete injuries (Fig. 4D, **Table 4**)  Inflammatory Mediators That Are Significantly Different in Samples from AIS A or B vs. C or D InjuriesHMGB1FGFbGCSFHGFIFN-?IL-1bIL-1raIL-2raIL-4IL-6IL-8IL-16IL-18IP-10MCSFMIFMIGMIP-1aPDGFbbRANTES
Genes (5): C5, SLC25A5, C4A, C6, CD4

Column: neu.2022.0500.nxml--Factor
Genes (9): IL4, MIF, HGF, HMGB1, IL1RN, IL18, IL6, CSF3, CSF1
